Paper: PMC12564127
Gene lists read by software from the paper's tables and supplementary files (Rummagene). Names were converted to human gene symbols, whatever the organism studied; row order is not kept.

Column: cells-14-01625.nxml-Table_1-Gene_Symbol
Genes (10): AKR1B1, ALB, BMP2, CASP3, CYP19A1, F2, GC, ITGAL, MAPK1, TTR

Column: cells-14-01625.nxml-Table_1-Unnamed_1
Genes (10): ADAM17, AR, EGFR, GSTP1, MAPK14, MAPK8, MMP13, MMP3, PPARG, WAS

Column: cells-14-01625.nxml-Table_1-Unnamed_2
Genes (10): ANXA5, CDK2, DHODH, ESR1, KDR, LCK, NOS3, PIK3CG, SRC, TYMS

Column: cells-14-01625.nxml-Table_1-Unnamed_3
Genes (10): DPP4, ESRRA, FGFR1, GSR, HSPA8, MMP8, PDE4D, PLA2G10, RBP4, SYK

Column: cells-14-01625.nxml-Table_1-Unnamed_4
Genes (10): CDK6, ELANE, FGF1, HMGCR, MMP12, PARP1, PGF, PLA2G2A, REN, SOD2

Column: cells-14-01625.nxml-Table_1-Unnamed_5
Genes (10): CTSK, CYP2C9, IGF1, IL2, JAK3, MMP2, NR3C1, PADI4, PPARA, SERPINA1

Column: cells-14-01625.nxml-Table_1-Unnamed_6
Genes (10): ACE, BPI, CAT, DHFR, HSP90AB1, MTHFD1, PPP1CC, PRKCQ, VDR, ZAP70

Column: cells-14-01625.nxml-Table_1-Unnamed_7
Genes (10): CASP1, CBS, CTSG, HMOX1, JAK2, KIT, PIK3R1, S100A9, TEK, XIAP

Column: cells-14-01625.nxml-Table_1-Unnamed_8
Genes (9): AKT1, BCL2L1, BTK, CTSB, GSTM1, HGF, LGALS3, MMP9, TGFB2

Column: cells-14-01625.nxml-Table_2-Gene_Symbol
Genes (10): AKT1, ALB, ELANE, GSTP1, KDR, MAPK8, MMP9, PIK3R1, SERPINA1, SRC
